Source: Rummagene, which extracts columns of genes from supplementary tables. Genes are given as human symbols even where the study used another organism, and not in the table's order.

Genes (8): FOXG1 GAD1 GATA3 GFAP GRM5 ISL1 PAX6 PTPRC
Column: 41419_2021_3894_MOESM6_ESM.docx-0-cDNA
Caption: an endogenous control. Specific primers for 8 hub genes are listed in Supplementary Table **3**  Supplementary Table 3

Paper: PMC8206128
